Gene lists read by software from the paper's tables and supplementary files (Rummagene). Names were converted to human gene symbols, whatever the organism studied; row order is not kept.

Genes (8): ALK EGFR EPHA1 KDR PDGFRB RET RYK TIE1
Column: ijms-21-00188.nxml--Mammalian_RTK_Family_Symbol
Caption: encodes 20 known RTKs with single representatives for 11 of the 20 mammalian families (**Table 1**)  Drosophila RTKs and their respective mammalian subfamiliesALKFGFRDDR1 and DDR2RYKEGFREPHINSR/IGF1RMuSKTRKPDGFRVEGFRRETROR1 and ROR2TIE

Paper: PMC6982143
